Paper: PMC6778635
Gene lists read by software from the paper's tables and supplementary files (Rummagene). Names were converted to human gene symbols, whatever the organism studied; row order is not kept.

Column: CAS-110-3275-s003.docx-0-Name
Caption: “G2M checkpoint”, and “Genes involved in APC/C:Cdc20‐mediated degradation of Cyclin B” (Figure 6B) (Table **S2**)  Click here for additional data file
Genes (11): CDC20 FKBP4 CCNB1 TUBB4B MANF HSPA1B AHSA1 FASN HSPA8 UBE2S SFN
